Paper: PMC7082988
Source: Rummagene, which extracts columns of genes from supplementary tables. Genes are given as human symbols even where the study used another organism, and not in the table's order.

Column: 12964_2020_525_MOESM6_ESM.doc-0-DEGs
Caption: very low density lipoprotein. The magnitude changes of DEGs are shown in Additional file **6**  Additional file 6: Supplemental Table S6. The magnitude changes of DEGs
Genes (20): MTMR3 HADH MTTP SUMF1 NBR1 DGAT1 MDH2 ATG12 KLK15 CTSL VMP1 ATG13 PIK3C3 RB1CC1 CTSB SLC27A1 ACD ATG14 ULK1 PIK3R4
